Gene lists read by software from the paper's tables and supplementary files (Rummagene). Names were converted to human gene symbols, whatever the organism studied; row order is not kept.

Genes (677): PPOX PLCXD2 PACS1 RNPS1 OSBPL1A PRMT9 PDCD10 NUP37 PHLPP2 SEMA4C PKP4 SPOCK2 NBN TCF20 SPG7 MAP4K1 ZNF568 PLD3 PSMD5 SMIM7 NDST2 TIMM17B PTPN14 PIK3CB PRC1 RABEP2 PPARGC1B PCBD2 SEMA4D PPIF REPIN1 SLC43A1 RAB39B RAB40B PSMC1 POGLUT1 PTPN6 PKD1 RGS9 RRP1B RAB36 PSMB2 SAR1A PLD4 MKI67 OAZ2 NR2C2 PDLIM5 S100A4 ORAI1 OAF MAD2L1 SCO2 ST7L PEAK1 RASSF3 OGFOD2 RAB5B PID1 PNMA3 PUS1 RFK PPCDC RAD51 PGM1 YRDC N4BP1 NTPCR RBM22 TRIM52 PHACTR4 RASGRP4 RAB19 PRF1 RBMXL1 PDLIM7 PPRC1 SF3B5 NME7 PIK3R1 POLR3G RNF149 RAB11FIP4 RTN4IP1 PAQR3 RAP2A RHOH TOMM20 PIK3C2A SERPINE2 RAB9A S100A6 RPS27 NUBPL SERPINB1 SYNJ2BP PTP4A2 PRKN NQO1 USP38 PITPNA SNTB1 SLC16A3 SAMSN1 SCAMP2 PDAP1 PFKM PDP1 WDR13 SLC30A1 RASGRP1 XRCC1 SATB1 PNO1 PIM2 PRG4 PPP3CA NMT1 SLC25A33 PCM1 RPS16 PCMTD2 SUN3 RANBP2 POLE PPP1CC PLEKHF2 PGM2L1 SNRPD3 TFCP2 SLC17A5 MBD2 OSM SIPA1L3 PRR14L PGLS PLGRKT WEE1 PPP6R3 RNF111 PDE6D PFKP SAV1 PREPL PRDM4 PTPRA PC ZNF44 TNFSF12 PRDM5 PDHA1 RAB40C PWP2 RHOB LSM1 MRPL18 SRF SNCA SEC61G RNF167 POLR2C PHF10 RNF213 NUDT2 SLC16A6 NT5C3A SEC11C PML PON2 NDUFB1 RNF34 STK17A PLCXD1 NFYC LMAN2 MRM2 RFLNB NEK9 NSD2 RNASET2 PLD1 ZNF821 RAB18 PRUNE1 PRDM15 SF3A2 RPS6KB2 RAB3GAP1 PPT1 PYGL PHF21A PDCD2 SH2D4A PA2G4 PRMT1 TEX30 PUM2 OTUD5 NUDT16L1 PPP1R3B PSMD14 MYBL2 SECTM1 UBE4B ZNF420 PPP1R21 S1PR1 ORMDL2 PTPRC RAB3IP PATJ PMF1 MKRN1 SH3RF3 OSGIN2 PDE6A PRKCD NUDCD2 PXN RXRA NOP56 NXT2 PCMT1 PPDPF PRCP PRMT6 PSMB9 PDLIM1 SH3GL1 RCN1 RFC4 TCF7 PRR5L PADI2 TMEM150C UBL7 RRM2 TNRC6C LRIG1 PELI1 FASTKD4 POLR2J SLC26A11 RIPOR2 RCC2 PRPSAP2 PAM RAB37 P2RX4 PDCD1 SNAPC3 RSU1 NDUFS2 NLRC5 TMEM43 NRBP1 RAD52 PRR14 PIP4K2C MTRR PPM1B PCYOX1 SESN3 PARP8 PTK2 SLC16A10 OTUD6B PACSIN1 RETREG2 PLEKHA2 PFN1 NUP160 SLC20A2 PPAN RASA4 TP53INP2 PRKACB NCBP1 SELP NAT1 NXPE3 PLEK PPIB TCAP SIK1 PLAC8 ZNF700 RAB2A PPP2R3C PXYLP1 PRKCA RASGRP2 PIBF1 PGS1 TBXA2R SLC25A15 TNFRSF8 TMA7 POLQ PTPRJ PPIL2 ZC3HAV1 TAF12 SUCO PCYT2 NHLRC3 PI4KA NSF ZFYVE26 SIPA1L1 POLR3F PYHIN1 RORA PBK ORC2 SRPRA TCF7L1 PROCR PDE7B SPATA13 SIRT3 NSL1 NAA35 LRWD1 PDIA6 THRA SEMA3G ZBED3 PRKCB RBM48 RBPJ PRKAR1A NINJ1 MX2 POLDIP2 SERPINF1 PSMD8 TRO RNH1 SGSH PHC1 RPP14 POU6F1 MUS81 GPC2 PMM2 RRP9 PTGS2 SLC39A1 SCAMP1 NCOA6 PIAS2 POLR3A SLC44A1 PTBP2 ORC6 PNISR PCMTD1 NR1H2 SAP130 RNASEH2C SDC4 PMPCA PLP2 PERP PIK3IP1 SCRN3 RAB4B ZNF337 RACGAP1 ZFAND5 EYA3 PDCD11 PLCE1 SERPINB9 PIKFYVE TIMP1 NUP35 PLXDC2 PIP4P2 TFDP2 LITAF PEA15 NINJ2 NDUFS6 RMC1 PATZ1 RPGR PHTF2 PIK3R3 NDRG3 TRIB2 PPP1R3F PPP1R10 NUP93 NDUFS5 NDUFAF2 PPM1F PTGES3 PCGF3 PCNA POLM PRKAR2B RHBDF2 RPS6KB1 NCF1 PRP4K SLC9B2 NUSAP1 TCP11L1 MRPS28 SPINT2 NUP85 PKMYT1 YKT6 OXSM OGFOD1 PHF23 RASSF4 NDUFS3 SF3A3 RPRD2 POP5 PTP4A1 PHIP MRPS15 LGALS1 PNPT1 PLBD1 PRDX6 PPP1R18 PRKAB1 RASA1 NGDN PANK3 PPP2R2A PDIA5 RBM25 PLEKHM2 PPM1M NT5DC3 GPAT4 RALGDS RGS10 PLD2 PGGT1B OIP5 PRDX2 PLXND1 PLXNA2 SMG5 MREG RPL36AL PLBD2 PAPSS1 RNF168 PRKCZ PTGIR NCAPD3 SELL STAU1 TOX2 NUP107 RBM18 PTPN22 RELL1 TEX10 PLEKHA1 PAQR8 OSBPL3 NEK2 PFDN5 PHF1 NUCB2 RPL31 PCID2 PSMB10 NXF1 TAPBP PIEZO1 NCAPG2 TEX12 RFT1 POLA2 TIMM44 NOC3L RAP1A MRPS12 NUDCD3 RABEP1 SNAI1 PCNX4 PLXNC1 PSME2 PREX1 FYRD1 RARA RSRP1 PLEKHG3 RAB33B S1PR2 NKAPD1 POT1 SLC35H1 SULT2B1 PGGHG NRBF2 SMG8 NSD1 SERF2 RAB3D PEX13 MTHFD2 SCML1 PRKAG2 PLIN3 NVL PARD6G RIF1 MOGS NDUFB8 REXO1 MAP3K8 PDLIM2 ZNF33A ZMYM5 RNF19A RAD1 RAB30 SEC22C PMPCB RNF185 PDE1B MTCH1 NME3 PDK1 ZNF771 TPRG1L PIAS1 TBCD PPP1CB PWP1 NPM1 PNRC1 RHOBTB2 PRPF39 TTC7A PCIF1 PPP1R16B SPRED2 NUMA1 POLR3E SHISA5 PCCB TMEM39A TYSND1 RALGAPB NDUFB2 RFX2 RAC1 NOP10 SBDS ST3GAL4 RETREG1 PRKCE PFN2 OXCT1 PAGR1 SLC23A1 RWDD2A PDK3 PNPLA7 SNRNP25 S100P SH3BP1 RBM38 RNASEL PTK2B P2RY13 ODC1 TEFM NSMCE2 NOP2 RPS6KA3 PDCD1LG2 SLC25A19 PPP1R12B NCOA7 RAP1GAP2 PDSS2 RPL39L NUDCD1 PARP4 RAB3A RARG NUDT5 RND1 TMEM184B PHF20L1 STAM2 SAG NFKBIE PPP1CA PIK3R5 NUDT1 RASGEF1B PHB2 SNX29 RBM8A PLAUR SLFN5 RBL1 STK16 NDUFV1 RABL3 SIRPB2 PHKB NUCKS1 PKP2 TPH1 ZBP1 PIF1 RAB5A PTGER4 RIN3 PLCG1 RDH5 NRM RTN4R RBM4B ROCK1 NDRG1 PAF1 TSNAX REV1 SYDE2 RGS1 PPP2R5A PARN RAP2B RPL32 PDE6G PHPT1 PITPNM1 OASL NAA10 PTTG1 PTS NKIRAS2 NUP62 PES1 ZNF592 RNF175 SNRNP48 PRKAB2 P2RY14 PLXNB2 PSMB8 WBP1L POLR1A PLIN2 PRADC1 PIK3CD RNF125 PER2 POLR3D PDE3B MRPL38 PBXIP1 ORAI2 RCN2 NCAPH SSX2IP RPL29 RANBP10 POLR2M PIP4K2A
Column: BLOODA_ADV-2025-015894-mmc3.xlsx-Gene_Sets-Unnamed_111

Genes (700): SLC37A3 RGS1 RNASET2 PPP3CC RFC4 RMND5B TBC1D32 PTTG1IP SIAH1 PBK RFTN1 NEMP1 PRAF2 RYK PASK SERF2 RNF169 SCRN1 PTPN12 NEK2 RBM15 SOX13 RASA3 SLC25A40 PNRC1 SELENOP PEAK1 SEMA4A NOP58 NXT1 PPM1N RGS3 SCOC PLSCR1 RBM33 SUGCT NUBPL PSMC4 PARP1 RINT1 RPL39L PPIE PPM1B P3H3 POLE4 PLPP6 POP1 NME4 PRMT3 PPP1R21 POLR1A NUDT1 SIL1 PGM1 RCL1 NPEPPS TNFSF12 PIGB PPME1 PSTPIP1 SHMT1 PARP11 PCNT PSEN1 RCAN1 SEMA4C SAMD3 PLEKHB2 PNKD RDX PPP1R13B RABEP2 PRKCH RNF121 TCTN3 NCOR1 RHOBTB3 NOC3L TTC33 NPAT PTP4A3 RAP1A TJP3 SDHAF1 MOB3A PIGA RIOK3 TNF RNASEK OVGP1 LMAN2 TANC1 RGP1 LXN PGBD2 RBM5 PLA2G7 RSPH9 SRCAP PRRT1 PDCD11 PPT2 MYB RFXANK RNF34 REL PTGIR NUDT2 RAPGEF1 PPP1R13L PLXNB2 PITPNC1 PBX2 MRPL18 PPP1R16B STOM SENP3 PIAS3 ST3GAL4 PTCH1 RHOB RABIF NOSIP PPTC7 NMT1 PRKCI PDCD2L SNX17 PI4K2A PLGRKT PIGX PJA1 RACK1 PAF1 RNF139 SLC38A12 RDH13 PMFBP1 SERTAD3 PLCD4 RPP14 POLR3A SMURF1 PANK4 PARP8 PRDX1 PLK3 NAP1L4 PRDM1 PINK1 POC1B MCUB TCF4 PFKP RPS18 NBEAL2 PIK3R5 PSMD11 NUDT4 SPINT1 PHACTR2 MTMR9 SGTB VCAN PRPS1 PIK3R3 ZBTB38 SH3BP2 PRKAG1 SLC26A11 NAP1L1 PEX10 RAB2A ZBTB10 PARP16 PML PHC1 NOD2 P2RY10 PARP9 RUNX3 SLC4A8 LRP10 RAD54L2 SLC39A14 ZFP36L1 SMKR1 RTL6 PFKFB4 RAB1A TOX PPIL4 MNAT1 UBFD1 NXF1 SLC27A2 PIP4P2 SCNM1 RAP2B PPID MT1E TTLL12 TEX2 RRAGD P4HA1 SCYL3 SLC16A6 RNF6 PDP1 SLC11A2 PPIL3 PSEN2 OSTC PTOV1 PROCR PLEKHM2 SHC1 RAB11FIP4 RAE1 RRS1 RBL1 NPC2 STK16 PTEN RAB8A ZNF629 PPP2R5A PSPC1 PHLPP1 PRMT2 PTCD3 POMGNT1 SYNJ2 PSMD14 PTPRO RBM4B SH3BGRL3 NDUFV2 PRPF38B ST6GALNAC2 GPC3 SERPINB6 THEMIS RAB26 REXO1 ZNF627 N4BP2L2 PLEKHA1 PYM1 MTMR7 PTPN1 PRPS2 RNASE6 MRPS14 MAPK6 TEX30 PDCD2 SEMA4B RFX1 SMG5 NDUFAF7 RBL2 PRPSAP2 RASSF5 NFKBIE TNFRSF9 P2RY14 RAD1 RPS6KC1 SLC35F5 TAF1B NUP133 PDE3B SLC17A9 TK2 PPM1A RECQL5 ZNF83 POLR1E PLK2 PLPP5 NUCKS1 SH3BP5 MRPS24 RNF157 NUDT6 POLR2A PSME2 PPP1R14B MTHFD1 WIPI1 POLR1D NUP93 PREB RPL35 NT5DC3 NCBP2 SUCO PELI1 RGS13 PRKAB1 PKP2 PPIF SLC25A19 RAB11FIP2 TINF2 RRP15 PCOLCE PDK1 PDCD1 PWP2 TUBB4B RPL36A PABPC1 TCF7 RASA1 PRMT5 POLR2I NIT2 SREBF2 NCR3 NUP188 PRDX4 PXK NDUFC2 RAD51D SH2D4A PHLDA1 RFX3 ZNF530 RPL30 RGCC REEP5 PPP1R35 SOD2 PTPRM YY1 PLEKHA5 RANGAP1 SLC3A2 SSR2 PHC2 PCF11 PCTP TOM1 PEA15 SLC25A11 LUC7L2 PPM1G SCML2 PRKCB PLAG1 SLC16A10 LGALS3 SERPING1 TCTN2 PDIA3 POLR3D PCYT1A SARNP PIGV NUDT16L1 PPM1L PSMA1 PUS7L PCM1 RRP9 RABGAP1L RSPRY1 THAP2 PNPO RDM1 NEFH R3HDM2 NDUFS7 NUP205 SLC31A1 PLAGL2 PPM1K SDHB MAPK12 PHF1 RASAL1 TMEM8B NOL8 PISD SNX30 SGMS1 PNPLA8 SIAE ORC3 SCN1B TTK NEK1 PPP4R1 SAMHD1 RASGEF1B NOP10 RNF185 SCAF4 SLC31A2 RNF125 WNT1 PMM1 PEX11A PSMC3IP SDC4 PPIL2 SMURF2 PHTF1 PTK7 PLEKHO1 ORC4 ORMDL3 PIK3R4 SPART PPM1D PYGB NDC80 RETREG3 SAMD8 RCBTB2 SLC14A1 PDCD6 RABGGTA NUCB2 ORMDL2 RBM43 POLR3B TLE4 RBM8A PNN PDE8A PLXND1 PSMB8 S100A8 PAPSS1 PLSCR3 PDIA5 SUSD3 POLR3H PPWD1 SYNCRIP PTPRK NELFE SNU13 POLL PLXNA1 RPL14 PHGDH POLG2 SAP30 SGPL1 PXN PMAIP1 PDPR RBSN POLD2 RPL12 PTP4A1 NCAPD2 PSMB9 SNTA1 POLR2H MRPS34 SLC3A1 ORC5 NUDT21 RBM38 RFLNB NT5C PGM2 PAM16 RNF149 SOCS6 RBM17 PHF13 TMEM63B RBM12 ZNF670 RNF175 NUDT9 PACRGL OSGEP PSENEN PRDX3 RPS6KB1 TSC22D1 NUDT5 NT5DC1 P2RY8 RAB18 RBM4 PARPBP PIF1 XCL1 SESN3 TMEM126A PRKAB2 RABAC1 SHMT2 PRKAG2 PCMTD2 FAM111B RGS10 NSMCE1 PPT1 PRKAR2A PPARA PA2G4 NUDCD1 PSAT1 NOL7 NVL PDXK NUF2 PDCD1LG2 RPLP1 RBMS2 PIK3R1 PLEKHG2 PGAP3 PYGM ZNRF1 POLR3E TPMT PHF19 ZNF580 PLOD3 SARAF USP4 OTUD4 RSAD2 PMEPA1 PIK3CD PLAA PPP1R2 RBM19 NSMAF SFT2D2 RNF227 TIMELESS PRKD3 PPIL1 SAMD4B SUPV3L1 PEBP1 PDSS1 RXRA UBE2Q2 RPL3 SLC11A1 PARP2 NRAS PPA1 RHOC TIMM17A NIN PLEKHA2 PRDM4 PDK3 SRPK2 PPRC1 PET100 ROGDI MYADM RAB33B OFD1 RAB3A SLC25A51 PRCC SEMA6A PGAM5 RASGEF1A QTRT2 OAZ2 TMC8 PSMG2 NUP153 PGK1 PLEKHA8 PKM RAPGEF2 TRPC1 PARD6G ZNF407 PSTK RPL41 TMEM50A SNX4 PIGO RAB5C SLC25A25 THAP7 PLEKHM1 XRCC3 OCEL1 PDHA1 PCGF5 PFAS RAB22A PRKAR2B OAT NUMB PI4K2B OPA1 RNF123 PHF8 NDST2 RNF103 OLA1 UGGT1 MAGEH1 RLIM PREX1 RAB31 QKI PRKX PEF1 PREP PCGF1 SLC7A1 ZBTB25 RBM25 NMRAL1 OGFOD3 PDCD4 NMRK1 PPP3CA RTN4 NEU1 PIK3CB PSMD7 RPUSD1 RAD18 TIA1 P4HTM MTA3 RAB9A RFWD3 RAD54L OSBPL3 PLAC8 NCAPH PSAP SCAF1 PIM1 PRKDC REEP4 POU6F1 PPA2 MRPL16 RAB7A SIT1 TAF4 RCN1 PPP1CB NUS1 UBAP2 PWWP2A PLEK PPIP5K1 ZNF684 PRKCA PLBD1 SETD3 PAIP2 SKIL SLA2 PPFIBP1 PNPT1 TRAK1 SLAMF7 RGS2 MTMR1 RPA3 OSBPL11 PYCARD RAB6A SUV39H1 SETD1A MDFIC NDUFS6 UBA3 PLD4 NOCT PTPN18 SCARB1 RAP1GDS1 PIKFYVE OPTN MARCKSL1 PIK3IP1 RNF181 SREBF1 PER1 RBM45 MYL6B OXSM PPP2R5D
Column: BLOODA_ADV-2025-015894-mmc3.xlsx-Gene_Sets-Unnamed_112

Genes (675): PPP4R3A NFKBIZ STARD3 PEA15 PNPLA8 NUS1 SERINC5 SLC17A9 PRAM1 PA2G4 TNNT3 POLR2E MRPS2 PAFAH1B1 PRKAA1 RANBP3 POP1 PRR4 RAB1B PKIB RILPL2 PARP11 PCNT RAP1GAP2 PRKCH RRAGC QSOX1 PRPS1 NUDCD3 PMM1 RPP38 WNT11 QDPR PDLIM1 PSMD9 PGAP1 RPS20 PCLAF POLR2D TGM1 RPL30 NRF1 PGP RHOH RNF167 SERPINB2 PEX1 MAPRE2 PPIG RNASET2 SS18L1 TMEM127 POLR3E TMA7 PIK3R5 PRKD3 RAD17 PNPLA2 MYL6B NUP37 PKM SURF4 RNF123 SLC37A3 UBE2M SLC23A2 YPEL2 PNPLA6 SOCS3 PPCS RORA SERPINE2 PRDX6 S100A10 NDUFAF4 MTX2 RNF2 RAB2A SPIN4 PRKAG2 PEPD PLP2 POLR3F ZCCHC14 RSRP1 RAB21 PAOX ORC6 RAB43 TBL1X RASGRP2 PSMD4 OMA1 ZMIZ2 PANK2 SOCS5 PPP1R35 PHLDA3 NSMAF PRMT7 RABAC1 PSIP1 RGS13 RPL17 SSR3 PRELID2 MCUR1 RNF144A NUAK2 PNRC1 RRP12 PHF13 SLC10A1 SERPINB1 SPARC RASGRP1 RAB33B RAP1B NT5E S100A6 RNF113A PXMP2 SIN3A PTPN22 RSPH3 PPIP5K2 SGPP1 P4HTM RAB3D SLC25A1 MED30 PCBP2 STX3 SEC13 RDH10 RAD54L2 PEX19 OSGEPL1 SPDYE1 RABEPK PLA2G4C POLE2 PCBP3 TM9SF3 NUDT6 SCYL1 PLS1 RNF4 RELA RCAN3 PDK3 PIP4K2C PSMB5 TRMT13 PPP1R10 OSBPL3 PDE4DIP PSMC2 PHF1 PTPRJ RPS19 PHF5A PCDH12 PADI2 PRKCZ NT5C3A NUP93 PAPSS1 PALB2 PTAFR PPIE PCGF1 POGK TRIM38 NFYC NDUFS5 RAB23 P2RX4 RBM38 SLC25A14 PNPLA7 PIM2 SLC35G1 SGK1 RTN1 PLTP RSU1 PLEKHG1 SAMD4B SLC25A15 RPL36 MT2A OSBPL11 UBL3 PTBP2 SH3BGR NXF1 PPIL2 MRPL37 ZFAND5 POC5 PAICS PIGV RBM5 SGPL1 RNF169 NPEPL1 THADA OST4 S100A11 RP9 SLC35D2 RPS6KA2 POLR2H RCE1 SNN RAF1 RPL36A RGS3 NR4A2 NUSAP1 PRDM15 PREPL NIPA2 PTCD2 PRDX5 PRKAR1B NCOA3 RASA3 SCAF11 TOM1L2 SDF2 PPIA PCSK7 TLR6 TESK1 PDRG1 PTGER2 NAP1L2 SFSWAP PEX6 NDC80 SPATA32 POLR1C PAXBP1 PARVG SNCA SNX29 PIK3IP1 PPP3CA NFS1 PRKDC RPS27L PDSS2 NMD3 PLEK SLC25A26 PIGF RALY RGCC PLEC PTGIR PTPRA RASAL1 NDUFAF3 SAMD9L PLBD1 SLC7A3 OAS3 PLCG1 PLEKHO1 NUDT7 PLD1 TJP3 PDK2 SCFD2 RBM17 PRDX2 SH2B3 NRGN RGS2 PTTG1 RAB25 SOX12 NUTF2 SLC25A38 UNC13D PIP4K2A PRNP TARBP2 PPT1 STX1A LSM1 PLIN2 SERPINF1 PPFIBP2 NELFE SIDT1 PEX3 NUCB1 PRMT5 RAB24 NUDT4 NXT2 PHF19 RPE RAE1 PCNX1 RPL26 RGS1 PTGER4 NUDT21 PRPS2 SLC22A15 PXYLP1 SHMT2 RERE NOCT PPP2R1B PARK7 RNF149 POLR2A RHBDD2 POC1A PPP2R5A RBMS1 OXSM PKN2 RPL6 RSAD2 NCK2 TSHZ3 UPB1 TBC1D22A RPL12 SELENOP SLC2A1 PIAS1 MAPK3 PCMTD1 S100A4 RPP40 NUP62 RNF130 S100A13 PARP12 TMEM107 PIAS3 RFLNB PHC1 PECAM1 SETD3 PPP6R2 RALGAPB RNF185 PTPN13 PRKCB PI4KB PREX1 PFKP PTPRC PLEKHM3 LXN TERF1 PSTPIP1 QRSL1 PHACTR4 TLN1 ORMDL2 RPL39 RBMX RPGRIP1L ZNHIT3 RBM8A PDCD1 NINJ1 TOR1AIP1 PARP8 PSPC1 TIMM44 POR RPL23 PELI2 SLC44A2 SERP1 OCRL RPS27 NEURL4 RALB SYNJ2 RRAS MRE11 ZC3H8 OLR1 SRCAP PMS2 RER1 SBF2 MTM1 SMC5 PTPRM PHB2 POLK PGK1 SEMA3A SLC12A7 PDK1 SLC38A10 PIGM RPL22 RBMS2 SGK3 SEPHS1 PAGR1 SLC22A23 SFR1 PPP1CC TUBD1 PPAN PTPN12 ZNF322 SERPING1 TESK2 SOCS2 SLAMF1 PDIA4 PIGL PKD2 RNF175 PTGS2 RAB20 ZNF43 NEFH RCN1 SETD2 INTS6L RFFL RAB7A SCN8A PELI1 PTK2 NFIL3 PKD1 USO1 PTGS1 PCSK5 MYO1F NDUFB6 PDS5B NIT2 PFDN4 PXDN SIT1 NCBP1 PDE5A PRIM1 RGS14 PRRC2A POLR1D RPL11 RBM6 SMAD7 PLEKHH1 RECQL RTN3 PPP6R1 PTDSS1 TNFRSF13C PIK3CD PLCG2 PHF23 POU2AF1 NUP107 POLR2L TRAT1 PSMA5 NUDT5 RAB3GAP1 PIGX PRKAB2 SLC25A25 SUGCT PRKCA PCYT2 SLC25A30 PLCL1 TSC22D3 RASSF2 RIPK1 PTCH1 TTC39B TAT UHMK1 RABL6 NR1D2 RASGEF1A TMEM192 SYNGR1 PAN2 PDIA5 PSMD12 TRAPPC6B SLC41A1 NOLC1 NDUFAF1 ORC1 SETD1A TOX2 STX10 ZNF641 PCBD2 SIAH2 TNF RAPH1 PRR13 RIF1 PITPNC1 NSD2 SYTL2 PGPEP1 SNX11 PRMT1 SAT2 PRRG2 REXO5 R3HDM2 PER1 RCN2 ODR4 PRDM1 PLA2G15 PITPNA SETD1B POLR3GL PEAK1 PHKA2 TIGD2 RCSD1 RACK1 PGGHG SIRAL1 TMBIM1 RPS14 PRELID1 NOMO3 PTP4A1 MX2 SEC23A RCL1 SSX2IP SHTN1 PPBP RDX PBDC1 POLR2C PCYOX1 PPP1R14B RAB6A PPTC7 THUMPD3 PLAC8 PLXDC1 ZNF853 PRPF6 RFX2 PPFIBP1 PLAG1 RGS10 TFAP4 RNF19A OXLD1 PRRG3 NOD2 ZBTB43 RBM22 PHF3 NLRC5 MRPL4 SLC39A8 SLC7A7 PSMD1 SLC9A9 SLC18B1 SPACA9 PIK3R4 PRR3 SEC11C POU6F1 TCF7L1 MTCH2 PLK2 PPP2R2A PSMA3 ZFAT RABGAP1L VPS37A RBKS RIPK3 NUBPL SRSF2 RASAL3 TTYH2 PDCD6IP RNMT PLPP1 VHL RANBP2 RAP2B PRSS23 PFN2 PPP6C SNRPD1 PLEKHA3 SERINC3 NPC2 PARP2 RALA PIGU SACS PCCA REXO4 SERTAD3 ZNF688 SFT2D2 PPP2CA OXSR1 TMTC4 NPC1 SEMA4C PHC3 PRKACA NCBP2 PDHX PTER RAP1A SLCO4A1 POLI RFXANK RAB4B PCM1 PACRGL PIK3AP1 RNF144B RAB32 LITAF SLX4IP NCAPH2 MAP3K1 RNF227 PGRMC1 UBA6 SOCS4 PPP1CB ZNF579 RBFA PSPH PRKX PTAR1 NEK7 POLE3 TRIM13 PDZD11 PLSCR1 PAPSS2 RGS19 TUBA4A PML SLC5A2 PPIP5K1 POLR3D PEBP1 RELB SAMD3 ORC3 PIK3R3
Column: BLOODA_ADV-2025-015894-mmc3.xlsx-Gene_Sets-Unnamed_113

Genes (679): OMA1 SLAMF7 PRDX2 PSMD12 PHF5A SH3BP2 RRAGB SPC24 SPTLC3 PCCA SCUBE3 PYHIN1 PGAM1 SYCP3 PEA15 RUNX1 PPM1L NUP88 PRRC1 PLCG1 PTK6 SLC39A1 SYPL1 S100A4 PRPF31 RTL6 MTHFD1 S100A13 PSMA5 PLXND1 RAB4B ZDHHC13 RABEP1 PRR7 PARP12 TMEM161A SH3YL1 OSM PTPN22 OTULIN PANK1 POU2F2 S1PR1 PMEPA1 TRAPPC11 PDE6D TREML2 PQBP1 PTPN18 PTPN1 PDS5B PLEK RORC PPP2R5C PPT1 NIPSNAP1 PRKD2 PRPF4 SMIM14 REEP3 PLAGL1 PPP1CA PFKM RNF32 TBL1XR1 ORMDL2 RC3H1 PRPF38A PLSCR3 RASSF3 PGAP1 PLSCR1 PAFAH1B1 SH3BP1 NUP155 TMCO1 TLK1 RPS2 PCNT PTPRE ROBO3 POMP PDSS1 PRDM2 SRC RGS14 VPS26B SEMA4D TULP2 PC PRKRA PPM1F ZMYM4 PSD3 PPP1R15A RBL2 POU2F1 SLC30A4 TRO SATB1 REG4 SDF2 S100PBP RPL4 PIP4K2C RGS2 POLR2E MDFIC RNF115 SF3B2 SPINT1 POLR3F RELB NOCT PTTG1 PNPO PNP PLCL2 SLC1A2 STARD5 TP53TG5 RALGDS S100A9 PSMC3IP PLIN2 PELI1 SIK1 PRNP PSMB8 PELP1 NIPSNAP2 NR4A1 PANX1 RNF216 STX12 RASA3 PRKCB PHPT1 PSME2 RHNO1 PITPNC1 SAAL1 SND1 PXN TAF15 RNPC3 PEX2 PIK3CG RBKS PPP3CA PURB ORC6 RAB37 RRP8 PKP4 PTK2B TJAP1 RPN1 RHOT2 PLRG1 SGK1 PRIM2 THAP11 PRDX6 RHOU TMEM176A PAAF1 RAD21 PPARGC1B RBMS2 PPAT RAB33A PAGR1 RFLNB OPA3 REC8 ORAI1 SAT1 PLXNC1 PCBP4 QPCT RALGAPB RCN1 RABGAP1L PIGT SYNJ2BP PLCB1 PSMD11 PEF1 NCKAP1L PLEKHG2 RGL1 RPL14 RPL38 RPS24 PXK PPFIBP2 PPME1 PRAF2 RPL23A RANBP2 PPP2R3A SAP30 RSRP1 PHRF1 TPCN1 TCAF1 NDUFS2 PTPRM NUP188 THAP6 WDCP UPP1 PARK7 TBC1D17 PTPN11 PSMB4 NME1 PTBP2 SLC25A53 PTGER2 RAP2A MAP7D1 SPTBN4 PGRMC2 PDIA6 ZFP69B POP1 RPP25L PGP NHP2 RAP1GDS1 ODF2L RNH1 RPL37A NVL SNUPN PSMA1 NAA10 PTGER4 MAPRE2 PLCD1 SLA PLD3 RGP1 PLK4 ZNF439 RCN2 ZNF585B NOP2 RPS6KA2 PCBD1 RPE RAPGEF1 PPIF OGG1 SIPA1L1 RB1CC1 RFXANK PDE4D RBM4B PHKG2 SINHCAF PSTPIP1 PRADC1 SPATA7 ZFP36L1 SLC39A8 PECR SUPT20H SLC25A51 OSBPL9 PRRT3 P4HA1 SMAD3 SFT2D1 PTER NPDC1 NDUFV1 OGDH PRUNE1 PRKAB1 RGS18 UBE2J1 PECAM1 SETD6 PMF1 NUP93 OIP5 SF3B5 MZT2B RYK PCNA SNX10 SERP1 PRKCSH RAD23A SPHK1 RHOQ PRR5 PLEKHM3 RBM38 PLTP NR1D2 RABAC1 SMCO4 PIGX SMC4 RNF166 PXYLP1 PAN3 MX1 SLC25A4 TMOD1 OAS1 NDUFB3 RHOH SEC22B PTEN R3HCC1 NELFCD TNXB PARP14 PIGV STAG1 TOR1AIP2 SLC16A7 PLAC8 RAI1 PHF3 PRPF8 PRMT9 ZNF75D RPP40 RCL1 PRDM5 PTPMT1 RIPOR2 RAB19 PARL PABPC3 PDCD4 PGD PLCXD2 NLRP1 NRBF2 RPA2 TRIB2 SLC16A10 RPS27 NDUFA8 UBL7 PDE4A NFE2L2 NSUN3 NIPAL3 PAQR3 PKNOX1 RASA1 TMC6 ZNF142 PRDM15 PI4KB MIS18BP1 PRDX1 RSAD2 PIK3IP1 RTL10 RHOF RAP1GAP2 REXO2 PRPS1 TBC1D13 SOD2 PIGP UBE3A MRPL23 RMC1 REX1BD TMEM234 RASSF2 SRSF10 PHF6 RASGRP1 OGFR RELA SDK2 PDS5A OTUD6B PHLDA1 PPT2 RBMS1 PPIP5K1 PREP RAB20 SLC38A1 PPP2R5A POLR1A RAB3GAP1 PPDPF PSMD1 RECK RPL32 SLC3A1 PDCL3 MYO1G PLEKHF1 NCF4 SEMA4F ZNF143 SART3 MCUB SLC2A4RG TLR7 SERPINB9 NDFIP2 PRKAR2A PPM1B SH3GL1 SLC4A5 RNF114 PRKCD SIAH1 USP24 RER1 PLEKHF2 PUM1 PDK3 POP7 SBK1 QSOX2 PAIP1 ZC3HAV1 PHYHD1 TMEM263 SRGAP1 PTOV1 PIK3CD RASGRP2 PLEC SFXN2 RPL41 PCCB QTRT2 PPP2R5E PFKP PSMD14 RAB3IP PIBF1 PTGS1 NUDT2 RASGRF2 TXK SLC17A9 NSMCE1 TCEANC PSMB9 PPP2R5D PHTF2 NXT2 SHC1 RDX OARD1 PRDX4 PSMA4 MGST2 RPL7 RELL1 PTCH2 RPL39L PLD4 OCIAD2 RBCK1 MRPS18B PIK3R5 RALGPS1 POLR2A PTCD3 MTM1 SLC25A23 SERPINH1 PEX5 NUCB2 LXN TRPC1 TRMT10C PI4K2B RAD52 PHF21A PRDX3 PSMB10 SP4 PCYOX1 RACK1 RBM18 TMEM209 THAP4 SIK2 PRKAR2B STRN TCP11L2 TSPAN2 TMEM123 PEX14 NUDT16L1 RUFY1 POFUT1 REM2 PTS TMEM186 MTMR7 RGL2 SIGLEC7 NUDT1 PHOSPHO2 SLFN5 PDPK1 OPTN NUBP1 PLS1 RRAGC TMEM14B ZNF740 RND1 SAMD9L PDIK1L PIK3C2A PSTPIP2 PRKX RAB10 POLD4 NUP107 RPS10 MCOLN2 NPAT RBBP7 PRKCA RRAGD RAP2B PPP4R1 SLC38A10 POLG MCM10 ZGRF1 RABIF VLDLR SEPHS1 PABPC4 MUS81 RNPEP PHF23 SFI1 PTP4A3 RCAN1 PLPP5 RELT PYGB SETD2 PIGW RTL5 RAB14 PRKCQ RAB40B PPP3CC SSR4 PACRGL LMAN2 PIH1D1 PKN2 MTMR1 MYO5A RPS3 PTDSS1 PHACTR4 SLC25A28 TRAFD1 PLEKHM1 SPINT2 S100A12 PLEKHA1 ODC1 PDLIM5 PCED1A RPL22 COXFA4 ORC2 NIPSNAP3A NSDHL PRMT2 RHOC SARAF SNCA PISD POLR2H TRIM16 RWDD2B OSBPL5 THEMIS2 RAB43 SLC25A22 SNX12 SUB1 FAM50A PDE3B OGT PCM1 RABGGTA RGS9 RAD1 PLK3 SYS1 NDUFS5 PRRT1 RALA STIM2 OXCT1 RASL11B PPA1 SLC9A7 PKIB USP1 TYRO3 SFXN4 PPM1K RERE UTP11 NUF2 SSH1 RBFA PSTK PIGM RPS20 RPP38 RALBP1 SLC18A2 SLC2A3 PFDN6 RNF168 RGS3 PDHA1 PTPRC PLEKHO1 PBX2 TNFRSF4 SC5D RNF139 RAB6B PDGFB PTK2 NFKBIB PSMD8 PRELID3B PPBP MYO1F PRF1 PERP SRSF1 SLC25A26 PLEKHO2 PDCD1 RGS19 PINK1 PLCH2 TTC9 SRSF7 PON2 RNF2 PSENEN SH3BGRL PWWP2B RAP1B SEC11C NUP85 PLEKHB2 ZNF616 NFIL3 SBSPON RAP1A PCBD2
Column: BLOODA_ADV-2025-015894-mmc3.xlsx-Gene_Sets-Unnamed_114

Genes (684): TPST2 PEAK1 PTER RHBDD1 PSME4 PTAR1 SSBP2 USF1 NISCH ST6GALNAC1 RAB11A POLR3GL OGDH TMEM138 PROSER2 PLSCR1 THAP2 RAD54B RNF167 PSMA6 RABGGTB PLEK PEX2 MFSD12 PIN1 OSBPL11 PARP11 UQCRH SLC26A2 RBBP9 PHF1 OTOF PRDX6 PDCD6 PAPLN PNO1 PRIM1 PPID PPP1R3B PNPLA7 TRIM34 PXYLP1 SH3BP5 RPL6 PHOSPHO1 SAP18 SDCBP2 SLC7A6OS SLC3A1 PRRT1 RBMS1 NUDT14 WDR97 TMEM176A PPP1R9B TBL1X RPL14 PPP2R3C SLC25A46 NASP PKNOX1 RMDN3 RBM48 RAB6B STARD7 SLC25A36 SC5D SLC23A2 PFKL SHMT1 TCTA PREB OPTN SMC6 RAB3IP PTPN22 POGZ TNFAIP6 SLC4A4 PAM SLC15A2 PRMT5 SP140 RGS5 POLR1A PITRM1 PRKCA SBF2 RCN2 RAB30 MYADM PARP4 RHOQ RCC2 SMAD5 PFDN2 PLXDC1 STAB1 PRKAB1 PDPR PABPC1 SH3BP2 PDE4A RETREG1 RRAGC PPP1R12A RASSF5 PGM2 PML PSMB10 SLC25A28 PIGG PPM1B SLC9B2 PDK2 PHB2 VPS33A TRIM2 PBXIP1 NCAPD3 SESN2 TAF15 MCM5 TCP11L2 SGSM3 POLH ZNF484 POLR3C RPAP3 SMARCD3 REXO4 STAT1 PAM16 RRAS2 REEP4 RBBP8 PCM1 OSTC RCE1 SLC25A25 TAF9B UBA3 PDE7A PCNA PKIG RBKS SCAP PTPN13 PRKCZ TMEM223 MBD2 POLR3H ZHX2 RPL8 PRKD2 STARD10 SAFB2 TSPAN32 PRKAR1A PCYT2 SETD5 RPS27 PLEKHG3 RELB RTCA OLA1 RNF19A PJA1 RASSF4 PDK1 NDUFS5 NUDT1 PTDSS2 SDC4 POGK RITA1 PRDM1 PPARD SERPINB6 PI4K2B RECK PARP14 PLSCR3 TIA1 PFN2 PLBD1 RPP25L TM2D1 TRA2A RPS6KA5 PARP8 PSTK PTP4A1 PTGS1 PSME2 R3HDM1 SLC1A2 PIK3CG SLC25A13 SLC25A11 PYGL UBOX5 PKP4 RASA2 RPL7 TMED6 SNX2 TSC22D1 PCNX4 OSBPL3 SATB1 PUS3 NOP2 SOX4 NUCB1 POLA1 MX2 SYPL1 TRIP13 RPS27L PSEN2 OAS1 PRRG4 RPS15 RMDN1 PRMT2 PSMD11 PFDN4 RNPEP PTEN SLC39A4 RPA1 SSH1 RNF34 TMCC2 PDAP1 SELL MYB RGCC RFX3 RAP1GAP2 ORC6 RGS2 NR3C1 ZNF799 PRKAR2B RBM26 SLCO3A1 U2AF2 PARP12 POU6F1 TANGO2 ST6GALNAC3 PSRC1 PPM1K PPM1A PIF1 RFC4 RHOU TRIM68 QTRT1 PGAP1 PMS1 PTPN11 PLP2 PSMA3 STKLD1 RMND5B PRCP PDE4B SLC39A14 SDF4 RAPGEF2 TP53I11 SMURF2 PPIH PPFIBP2 NUDCD1 PAXIP1 PLXNB2 PSMB2 PYCR1 PCBP4 OXSM PRPF38A PIH1D1 NDUFS1 PRKRA ORC5 RSAD1 POU2AF1 TAMM41 SELENOK RALGPS1 SART3 RPL10 ZNF280B PTPRN2 RHOT1 MTHFD2 PITPNC1 SRCAP TMEM204 RASA4 NDUFAF1 SDF2L1 RPS6KA2 N4BP3 SERPINB1 RETSAT LMNB1 TXNDC15 PHC1 NUDT4 RAP2B PDIA6 SIK1 PGGHG SEMA3A PEX3 THBD PLK4 PGLS PSIP1 RELL1 PPWD1 PARK7 PRR12 PRKDC RBM33 PEBP1 OAS2 RPS21 PEX19 RAD52 REX1BD RNASEH2B PPP3CB ORC1 PRPF31 STXBP2 PAPSS1 RAB19 PITPNB RANBP9 R3HDM2 PDP1 RBPJ NEK1 TIGD5 RASL11A PCTP TOM1 RBM27 SLC2A11 PIP4P2 PIGN TCF25 SUSD6 PTPN2 PRMT3 SEMA4F PEA15 ZNF596 N4BP2L1 POLR3B PRDX2 SLC10A3 RNF144A SNAPC3 TMEM9 SLC25A51 SLC8A1 NREP RFLNB RNF220 PRMT6 POLB PDHX PPP5C PARP1 TRIM45 SEC14L1 PIGM PLCB2 SERAC1 RASGRP1 RPS29 PRDX1 NOP53 RPRD1A RBM15B RAB33B RANBP6 MINDY3 POLD4 RPS16 PUM2 NUP160 SALL2 SIMC1 SPART PLK3 OXCT1 USP11 SP110 SLC38A2 ZMIZ2 RHEBL1 PBK SPECC1 SLAMF7 SAMHD1 RAB3GAP2 ZMYND8 TCEAL1 PKIB QSOX2 PEX26 PPP1R16B NUSAP1 RNF125 RUFY1 PKIA SH3GL1 RABGAP1 VAMP3 PHC3 NDUFA8 ST6GALNAC2 RGL2 PAQR4 RBL1 RAP1A PAFAH1B2 PRRG2 PIGF PPP2R1A PHF11 PHF2 TMPRSS13 SRSF8 PLCL2 PNRC1 PAQR3 SERPINH1 SLC9A5 OSBP NRAS TYMS PLAC8 RPP21 RHOH RHOG RASSF2 PHLDA1 STX11 RBM38 RAB11FIP4 PDK3 RAB8B PNPLA6 RASGRP2 TMOD2 PRDM15 PLEKHF2 SETDB1 MDFIC ST3GAL1 RDH13 RAB4A OIP5 RRS1 SLC7A8 SLAMF6 POLR2D PIGV FBXL14 PLA2G7 PRNP P2RY13 PPME1 RGS9 RNF138 ZFPM1 ORC3 RSAD2 OAZ1 PDP2 SELENOT UBL3 RALGDS RAB21 RHOB PRKAG2 PIGX NUP37 PERP ZNF736 SMIM7 RUVBL2 MAPRE2 SLC51A S1PR1 RASD1 RECQL PSMD13 PPRC1 PMPCA PLEKHO1 SEMA4C PLCL1 OTULIN SH3BP5L PDCD2 PRPF4 PHACTR2 RAB2A SCARB2 RHOA PTGER4 RRAD POLR3K RANGAP1 RAB2B PTK2B TG SAMSN1 NDUFS6 TAX1BP1 NPC1 PIK3CA PDCD4 POLR2G PRDM5 MXD4 RABEPK RAD51AP1 PHTF2 PHYKPL PDCD1 RWDD3 RBFA SEL1L3 PLXNC1 NOSIP RRP36 PROCR RASGRF2 SLC25A33 NKAPD1 NME1 PTGDR2 ZGRF1 PRR5 PTDSS1 ZNF277 RSRP1 PTMS PFAS NUDCD2 RPS3A MRPS27 PLGRKT PREX1 PTPRK SRSF12 PHPT1 PCLAF RLIM PARD6G PASK MAGOH TYMP N4BP1 QPCT TMEM259 PLEKHO2 SPPL2B ZNF792 RRAGD RREB1 SLC16A5 USP37 PRPF3 OASL RTN4 PTGER2 SAPCD2 PRKCQ PRMT1 NRM TMEM186 PRKCB RPP40 NUDC SIL1 PTGS2 RFC2 OSGIN2 RPL38 P2RY10 PRPSAP2 SKIL RPL37A NBN USP9Y PSMA4 RABEP1 RABGAP1L PLPP1 PSTPIP1 OXSR1 SAR1A PUM1 TRIB2 PPOX PPT1 PTPN12 SMAGP SESN1 PTPN1 POLD3 PPP1R21 PTPRC NCK2 ROCK1 SLC44A2 PHIP PIGC SGMS1 ZNF616 PIP4K2A TUG1 MFGE8 RPL13 PDZD11 POP4 STUB1 SHISAL2A PPP1R14B NDEL1 RAPGEF1 RNF24 RPL22L1 RSU1 TCF4 SAV1 PPAT RUBCNL PIDD1 PIAS2 NDUFS8 POR NT5DC2 RGS10 S100P P2RX4 SOCS1 SLC25A17 PRF1 RALGPS2 SUSD4 SLC2A9 RTTN PLXND1 SLC20A1 PAICS SH3D19 RPS7 PRC1 PAK1IP1 NSMCE1 RPL36A RBMX SLC47A1 RARG RGS3 PTTG1IP SCAI SEC24A SNTB2 SLC31A2 SERPINE1
Column: BLOODA_ADV-2025-015894-mmc3.xlsx-Gene_Sets-Unnamed_115

Genes (664): PIP4P2 ORC3 RNPEPL1 RCN1 PLK1 RAB11FIP5 NUP133 SARS2 RABGEF1 RCBTB1 STAG2 PSMD13 RUBCNL SLC1A2 SHOC2 SETD2 SPAG7 TRIM36 PPME1 RFFL TSR2 TOMM70 RGS10 RALB RAB14 POLR3C ZNF28 RPL13 RNF157 NIPSNAP1 TSPAN6 UBA6 PPP2R5D RERE RPLP2 PSMB7 MAP4 MDFIC SCARB1 RAP1GDS1 RNF122 TMEM41B PRDX2 PHC3 SELENOS STN1 PPP2R2A RAB37 RACGAP1 RPAP3 NDUFB8 POLR2L PTPN18 RWDD4 PNP NAALAD2 RILPL2 PTGER2 PIP5K1A PECR YLPM1 PSMC2 RECQL TTC39B SELP S1PR1 MED10 POLE MVB12B RPL17 PFKP SLC29A3 RCSD1 PPP2R5A OXSM SLC7A1 PRDX6 RPS10 PHF20L1 TBC1D10A RASL11B RAB28 POLG2 P2RX4 USP46 RPS6KA2 NME3 RFC5 RYK STXBP5 PRR11 RRP9 PEX7 PPFIBP1 SCAMP1 POP4 SH3GL1 PLAT SIPA1L1 SLC11A2 PLA2G15 RBM6 PHACTR4 NUS1 RUNX3 SULT1A1 UBB RPL27 TSR1 PMAIP1 PDCD5 RASGRP2 POLR1A PSMD14 OSBPL9 PTGES2 SLC40A1 PTDSS2 RECK PDXK SULT1B1 RFC2 TAF9 MYADM PPP1CB PASK SNTB2 PPA1 SORL1 RPS7 PCID2 USP34 RDM1 PRMT2 PSMB3 TBC1D2B POLA2 PLSCR1 PSMB5 PPAT PKP4 STRADB PLEC RSU1 PARP14 PARP9 RAB20 VIPR2 SMARCD3 PKIG SLC30A4 PPM1D RCAN1 RAB8B RBM10 PTGER4 PRADC1 R3HDM2 PTS RAI1 PHF21A PLEKHG1 SCAPER SNTA1 S1PR2 NT5DC3 PEX2 PAFAH1B3 PLEKHF1 RIT1 ZNF736 RASA2 RING1 PLA2G7 SLC25A42 PRPF40B PKNOX1 RFX1 PINX1 RBM22 PRKD2 PPM1G PSMC3IP PDCD6 STAT1 SERPINB1 PIN1 PLEKHO1 PLAGL2 SEMA4D SKA2 SESN1 TDRKH PFDN4 RHOB PRDM5 PREB PSMG1 SDCCAG8 NDUFS6 PCNA RER1 SNN PLEKHA8 PNO1 TNFAIP8 RIF1 TTLL4 SLC25A40 RPN1 TRIM21 RETREG1 PACRGL RAD17 PFN1 NEFL RAP2A SLC35A2 PITPNC1 PLCG2 RACK1 PAQR4 RFLNB RAD51C SCAI PDHA1 RAD21 REXO2 RHOU TMEM138 POU2AF1 RAB3GAP1 PIGF RNF2 NUDT21 SLC25A17 PTGS2 TRAPPC4 MFHAS1 RSAD2 PIEZO1 PTER PKD1 SMG9 NMT1 RASGRF2 SLC6A8 PTEN OSBPL3 RPS6KL1 PTGS1 PGK1 RBPJ RRAS2 PRR3 PXN PRSS23 NDUFS3 RIPOR1 PARD6A PRPF6 RASGRP1 P4HB RPS24 TRIP6 THYN1 PUS10 PAK1IP1 MPZL2 POLR3E VCAN PDRG1 SMARCD1 PRKACB PPDPF PDCL SIPA1 PYCR1 ZNF644 PARN SAMHD1 PTPN6 RGL2 SAC3D1 SPPL2B PRKX USP4 RIOK2 RC3H2 RGS1 PHLDA1 TCF7L1 SLC35E3 TIMP1 SCML1 SUSD2 PPP1R15A RPL14 R3HDM1 SELL SMG8 TMEM170A PML PTPRE SLAMF7 PER2 ST8SIA1 TESMIN RREB1 PCGF5 PPM1L TCF7 PSMB10 PTCD2 UBAP2L RBM39 PANK4 SCN8A PLEKHA1 NEIL3 RASA3 THBS3 SLC25A51 PAG1 RAE1 SAV1 RPL37 PGAM5 RALGAPB RAB38 RNF144A PRPF38A TOMM20 PIN4 PDE6D RB1 SBNO2 PLXNC1 ST3GAL2 PIF1 SIAE ZNHIT2 RNF138 SNX1 ORC5 RIPK2 PIP4K2A RCCD1 SLC4A4 RPLP0 RAB3A RHBDD1 PRPF3 ROM1 NR4A2 PELI1 SLC12A4 PLOD3 PLCG1 SLC26A11 PRELID3B SPECC1 SEC14L2 PLD4 QPRT SPNS3 SLK SLC35A1 PDIA4 PINK1 PRMT3 POLA1 PURA TM2D3 PIAS2 RTCB RMDN1 RAB15 PLEKHJ1 RNF139 TBC1D24 RETREG2 RC3H1 PABPC4 PXYLP1 SLC17A3 PEAK1 PRRC2C RPP25L SIRT7 RPS6 PUM1 PEA15 RBM33 SLC25A53 OTUD6B PSME2 TTC38 RBL2 SOCS1 UBL7 PRMT6 RASA1 NCF1 RRM2 PARVB RAPGEF1 SFMBT1 OGDH TXNRD1 PAIP1 SPSB2 RAD54L2 NAA38 SLC22A23 PXDN PLXND1 RPL12 MBD2 THUMPD2 RRAGB SEMA4F PLA2G6 PRRC1 POLD2 ST8SIA6 POLR2H PBXIP1 RFX2 SERPINI1 PEX11B PSMD7 PTPN14 PPP2R2B PSMD4 PSMB2 RICTOR PSMA3 RASSF3 PACS1 ZNF365 RNF38 RCOR3 TXNDC11 RARG NELFE SIK1 POP5 RTCA PSMA1 PTK2 PURB RUFY3 NRAS NOCT SDC4 RRAGD NUDT19 NRM ZNF589 PEX3 SIT1 PPP1R21 PDSS1 SDCBP2 RHOQ SLC39A8 RABGAP1L SLC16A10 RAB24 SMC4 PTPRA PPIE TKT VPS35 ZBTB35 NDUFB7 RABEP1 PCMTD1 PPP1CC NCKAP1L OSBP PKMYT1 POU2F1 SCPEP1 RSPH3 PRDM1 SARAF SCAMP2 PEX13 PPT1 SLC45A4 RPL8 RBCK1 PARK7 PCSK4 PGP PLIN2 RFTN1 PCBD1 RGS12 RCOR1 SDF4 RSBN1 SALL2 PSMA8 PEX1 P4HA1 STK39 RAB10 RPS23 PTPN11 PKIA TIGD1 PLPP2 SLCO3A1 PBX3 TIAM1 PCCA POLE3 ZNF277 TIMM8A NSD2 RFX3 SERPINB9 SCAF11 SPAG16 SUCLG1 RALGPS2 RPL27A S100PBP TCTA RGCC ZZEF1 PTGDR2 PRMT1 ULK4 MYL6B SMAD3 TRIM2 ORC6 NCAPH OAS3 OGFRL1 SERPINA1 PNMA8A SAAL1 SLC2A9 SERPINF1 PRMT5 PNRC1 PECAM1 PALLD SOCS3 SCAF4 POP7 UBFD1 RMDN3 TMEM45B SLC25A15 PRRC2A PEX16 PRCP PRR7 STK32C TOP1 PRKAR2A RRP1 FITM1 PIP4K2B PRKCQ PHF13 RNF19B POLR2G PIGO STAT5B TM2D1 PARPBP STAM PTAR1 SHMT1 PPP1R15B TNFRSF10D XPOT RUNX1 PRPS2 PDP2 PSRC1 REXO1 PIP4P1 RBM43 OAS2 STT3B PRKCD TMEM25 ZNF638 SLC25A22 SLC25A37 SIGLEC10 PHTF2 RIOX2 QTRT2 NUDT1 OSM SFXN2 RNF125 LYPLA1 PTOV1 PRKCSH TMEM64 TMEM168 PMM2 PFAS S100A13 OXSR1 SLC25A19 ODC1 PLK2 PREP RNF11 PTP4A3 SLC29A1 PLBD2 PGAP2 PCBD2 NAA10 PDLIM2 NCAPH2 PRKCH PSME4 SLC25A10 PDCD11 SETD3 PHF20 PARP8 NRGN PTPN12 PGLS PTP4A1 PHRF1 SERTAD1 RPP40 PSD4 SEC11C PAICS RNF187 NDUFB5 PLSCR3 POU6F1 RIPOR2 RCHY1 PGM2L1 PIGM TCTN1 USP18 RAB1A SMDT1 PLP2 PLEK RAB18 SLC7A6 SGO1 RDH10 PUM3
Column: BLOODA_ADV-2025-015894-mmc3.xlsx-Gene_Sets-Unnamed_116

Paper: PMC12305223 (part 18 of 27)
